Paper: PMC11646761
Gene lists read by software from the paper's tables and supplementary files (Rummagene). Names were converted to human gene symbols, whatever the organism studied; row order is not kept.

Column: fmed-11-1507576.nxml-TABLE_1-Rank_methods_in_cytoHubba
Genes (11): IFT81 DRC4 DYNC2I1 SRPK2 DISC1 PHLPP1 PLEK2 MCC BCL7A ANKRD26 TTC21B

Column: fmed-11-1507576.nxml-TABLE_1-Unnamed_2
Genes (10): ANKRD26 IFT81 DRC4 PLEK2 SRPK2 PHLPP1 TTC21B DYNC2I1 TBC1D4 DISC1

Column: fmed-11-1507576.nxml-TABLE_1-Unnamed_3
Genes (10): PLEK2 ANKRD26 IFT81 DYNC2I1 DRC4 BCL7A TTC21B PHLPP1 DISC1 SRPK2

Column: fmed-11-1507576.nxml-TABLE_1-Unnamed_4
Genes (10): IFT81 DRC4 TTC21B DISC1 CBARP DYNC2I1 PHLPP1 SRPK2 ANKRD26 PLEK2
